Paper: PMC12799161
Source: Rummagene, which extracts columns of genes from supplementary tables. Genes are given as human symbols even where the study used another organism, and not in the table's order.

Column: pnas.2530209123.sapp.pdf-3-TH
Genes (10): IL6, CHAT, NLRP3, SLC6A3, GAPDH, CCL5, ISG15, CXCL10, CCL2, SNCA
